Paper: PMC10806268 (part 50 of 167)
Source: Rummagene, which extracts columns of genes from supplementary tables. Genes are given as human symbols even where the study used another organism, and not in the table's order.

Column: mmc5.xlsx-h_all_v2022_1_Hs_symbols-Unnamed_136
Genes (1430): AAAS, AARSD1, ABAT, ABCA1, ABCB7, ABCC1, ABCC8, ABCE1, ABHD17A, ABL1, ABRA, ABRAXAS2, ACADL, ACAT1, ACCS, ACE, ACER2, ACIN1, ACSL4, ACSM1, ACSM6, ACTB, ACTL6A, ACTL6B, ACTR10, ACTR6, ACVR2A, ADAM23, ADAMTS4, ADCYAP1, ADD1, ADGRE2, ADIPOQ, ADIPOR1, ADNP, ADORA2A, ADRA1D, ADRA2A, ADRA2C, AGAP1, AGER, AGO2, AGPS, AGTR1, AKAP11, AKAP14, ALAS1, ALDOA, ALDOC, ALG1, ALG2, ALKBH4, ALOX12B, ALPL, AMACR, AMBRA1, ANAPC15, ANGPTL5, ANK2, ANK3, ANKRD53, ANO1, ANXA1, ANXA4, AP1AR, AP2A1, AP2A2, APAF1, APC, APCDD1, APCS, APLP1, APOA2, APOBEC1, APOD, APOE, APOOL, APP, APTX, AQP1, AQP3, AR, ARF4, ARG2, ARHGAP25, ARHGAP39, ARHGAP4, ARHGEF15, ARID5B, ARL2, ARNT, ART3, ASAP1, ASIC3, ASS1, ASTN1, ATF2, ATF4, ATG13, ATG4B, ATOH1, ATP13A2, ATP1A1, ATP1B2, ATP2A3, ATP2B1, ATP2B2, ATP2B4, ATP2C2, ATP5F1A, ATP5PB, ATP6V0D2, ATP6V1G1, ATP6V1H, ATP8A2, AVP, AXIN2, AZGP1, AZU1, B2M, B3GALT2, B4GALT4, B4GALT5, BABAM2, BACE1, BAIAP2L2, BAIAP3, BANK1, BBC3, BBOF1, BBS2, BCAS3, BCHE, BCL10, BCL2, BCL2L1, BCL2L14, BCL9, BCLAF1, BCO2, BCR, BDNF, BEND3, BICD1, BIN1, BIRC2, BIRC5, BMAL1, BMP6, BMP7, BMPR1A, BNIP3L, BOLL, BORCS8, BPGM, BPI, BRIP1, BRME1, BRSK1, BRSK2, BSG, BST2, BTC, BTK, BTRC, C10orf71, C8A, CA5B, CABP4, CACNA1F, CACTIN, CAD, CALB1, CALM2, CAMK1, CAPN10, CAPN2, CAPZA2, CARNMT1, CASK, CASP3, CATSPER1, CATSPERT, CAV1, CAV3, CBLB, CBLN1, CBX6, CCAR2, CCDC117, CCDC88A, CCKAR, CCL5, CCL7, CCM2, CCN2, CCNB1, CCND2, CCNF, CCR1, CCR2, CCR5, CCSAP, CD1E, CD209, CD28, CD36, CD38, CD3E, CD40, CD46, CD81, CD9, CDC20, CDC25B, CDC27, CDC37, CDH1, CDH15, CDK16, CDK17, CDK5R2, CDY2B, CEACAM1, CEACAM6, CELF2, CEMIP, CENPS, CEP162, CFAP298, CFAP43, CHD3, CHFR, CHRM3, CHRNA2, CHRNA7, CHRND, CHST12, CHUK, CIAPIN1, CIC, CIMAP3, CISH, CITED1, CIZ1, CLASP1, CLCA2, CLCN3, CLCN5, CLDN19, CLDN4, CLDN9, CLEC4G, CLIC2, CLIP1, CLN3, CLRN1, CMKLR1, CNGB3, CNOT1, CNOT9, CNTD1, CNTFR, CNTNAP1, COL28A1, COL4A1, COL8A1, COMP, COPS7B, COQ2, COQ7, CORO1C, CPA2, CPEB4, CPNE6, CRB2, CRHR1, CRHR2, CRIP1, CRK, CRKL, CRNKL1, CRY1, CRYBB3, CSF1R, CSH1, CSK, CSRP1, CST11, CST9L, CT45A10, CTDNEP1, CTNNB1, CTSB, CTSK, CTSL, CTSS, CTTN, CUBN, CUL3, CX3CR1, CXCL12, CXCL8, CXCR4, CYC1, CYFIP1, CYLC1, CYP1B1, CYP24A1, CYP26A1, CYP2A6, CYP4Z1, DAB2, DAB2IP, DAG1, DAPK1, DAZ4, DCAF13, DCANP1, DCC, DCLRE1A, DCST1, DCSTAMP, DCTN1, DDHD1, DDRGK1, DDX3X, DDX5, DEFB106B, DEGS2, DENND1B, DEPTOR, DERL1, DERL2, DGAT1, DHX36, DHX37, DHX8, DIO2, DIP2A, DIRAS1, DLD, DLG1, DLL4, DLX3, DLX5, DMD, DMRTC2, DMXL2, DNA2, DNAH1, DNAJB2, DNAJC10, DNAJC5, DNHD1, DNM3, DNMT3L, DOCK5, DOK1, DPF2, DPPA3, DPY19L2, DPYSL2, DR1, DRC1, DRD2, DSN1, DTWD1, DTX3L, DUSP3, DVL1, DVL2, DYNC1LI2, DYRK2, E2F3, E2F8, ECM1, ECT2, EDA, EDEM1, EDF1, EDN1, EDN2, EEF1B2, EEF1E1, EFEMP1, EFHC1, EFHC2, EFNB1, EFNB2, EFNB3, EFR3B, EGFR, EGLN2, EGR3, EHHADH, EID3, EIF2AK3, EIF3CL, EIF3E, EIF4EBP2, EIF5A2, ELANE, ELMO1, ELMOD2, ELOVL4, ELOVL5, ELOVL6, EMG1, ENTPD7, EPAS1, EPHA3, EPHA4, EPHA5, EPHA7, EPHB2, EPHB4, EPO, EPRS1, ERBB2, ERC1, ERCC6, ERCC6L2, ERCC8, EREG, ESYT1, EVI5L, EXOC4, EXOSC10, EXOSC3, EXOSC6, EXOSC8, EXT1, EYA2, EZH2, EZR, F8, FA2H, FABP5, FABP9, FADD, FBH1, FBP1, FBXO22, FBXO45, FBXO5, FBXW11, FBXW7, FBXW8, FCGR1A, FCGR2A, FCGR2B, FCN2, FCN3, FDFT1, FER, FGA, FGD2, FGF13, FGF14, FGF17, FGF19, FGF23, FGF7, FGF8, FGF9, FGFR4, FHL2, FHOD3, FIGNL1, FKBP4, FLCN, FLNA, FLOT2, FMR1, FNDC5, FOLR2, FOXC1, FOXF1, FOXJ2, FOXM1, FOXO1, FOXO3, FRG1, FRMD5, FSCN1, FUS, FXYD4, FZD5, G6PD, GABRB1, GABRG2, GABRR1, GAD2, GADD45A, GADD45G, GALNT5, GALR2, GALT, GATA2, GATC, GBP1, GCLC, GCNT1, GCNT2, GDF1, GDF7, GEN1, GGA1, GINS1, GIP, GJA1, GJB5, GLI3, GLMN, GLRA3, GNA12, GNAT1, GNAZ, GNB1, GNB4, GNG5, GNMT, GOLGA1, GOLGA4, GOLGA6B, GOLGA8A, GOLT1A, GOLT1B, GOSR1, GPER1, GPHB5, GPM6B, GPR17, GPR20, GPR3, GRB10, GRB2, GRHL2, GRIA4, GRID2, GRIN2B, GRM7, GSK3A, GSK3B, GSN, GSTT1, GTF2A2, GUCY1A1, GUCY1B1, GZMB, H2AC14, H2AC4, H2AC6, H2AC7, H2BC26, H2BC4, H2BC6, H2BC7, H3-3A, H3C12, H3C2, H4C1, H4C2, H4C3, H4C5, H4C6, HACD1, HAND1, HAUS1, HAUS3, HBB, HDAC2, HEBP2, HECTD1, HEG1, HELZ2, HES1, HEXB, HEXIM2, HFE, HGF, HIF1A, HIPK2, HLA-DOB, HLA-DQA1, HLA-DRA, HLA-DRB1, HLA-E, HLA-F, HMGB1, HNF4A, HNRNPA1, HOMER2, HOXB1, HOXC11, HPCA, HPN, HRAS, HRG, HSD11B1, HSD17B3, HSD3B2, HSF1, HSP90AB1, HSPA1B, HSPA2, HSPA5, HTR1B, HTRA2, HUS1, HVCN1, HYAL1, HYAL2, HYDIN, ICAM1, ICOS, IFNA2, IFNA5, IFNG, IGF1, IGL, IGLL1, IGSF10, IKZF3, IL10, IL12B, IL15, IL1B, IL20RB, IL21, IL23R, IL26, IL33R, IL36G, IL6, INCENP, ING2, INO80, INPP5D, INPP5E, INPP5J, INSR, IQSEC2, IRAG2, IRAK1, IRF2BP1, IRF5, IRGM, IRS1, IRS4, IRX2, ISL1, ITFG2, ITGB1, ITGB2, ITGB3, ITGB4, ITPR1, ITPR2, ITPR3, ITSN2, JCAD, JMJD8, JPH3, KANK2, KANSL3, KASH5, KAT2A, KAZN, KCNA1, KCNA3, KCNA4, KCNAB3, KCNC1, KCNH5, KCNH8, KCNIP1, KCNJ2, KCNK2, KCNMB4, KCNQ1, KCNV2, KIF11, KIF22, KIF2C, KIF5A, KIF7, KIFC2, KIT, KLF10, KLF14, KLK4, KMT5C, KNDC1, KRIT1, KRT1, KRT5, KRTAP26-1, KRTAP5-1, KSR2, KTI12, LAMA5, LAMTOR1, LAMTOR3, LAMTOR4, LAPTM5, LBR, LCE1F, LCP1, LCP2, LDLRAP1, LEMD2, LGALS1, LGALS9, LHCGR, LHX3, LIF, LIG4, LILRA6, LIMK2, LIN7B, LMNA, LMO4, LMOD1, LMTK2, LOX, LRP5, LRPAP1, LRRC55, LRRC8C, LRRCC1, LRRK2, LRRTM3, LTB, LTBP4, LZTFL1, MACF1, MADCAM1, MAG, MAGOH, MAN2A1, MAP1LC3C, MAP2K5, MAP3K1, MAP3K14, MAP4K4, MAP9, MAPK1, MAPK3, MAPK8, MARCKS, MASP2, MBLAC2, MBOAT1, MBOAT2, MBTPS1, MBTPS2, MC4R, MCM4, MCOLN3, MDM2, MECP2, MED13L, MED24, MEF2D, MET, METTL22, METTL4, MFSD6, MGAT2, MGAT5B, MGST2, MICAL3, MID1, MINDY3, MITD1, MLH1, MMP2, MMP25, MMP9, MMRN1, MNS1, MORF4L2, MOV10, MRE11, MRPL46, MRPL53, MRPL57, MS4A1, MSX1, MT1A, MTA2, MTARC2, MTMR3, MTOR, MTTP, MUC21, MVD, MYD88, MYDGF, MYL11, MYOC, MYOD1, MYOM3, MYOT, MYSM1, NAGLU, NALCN, NAPA, NAPB, NASP, NAV2, NBL1, NCAPG2, NCF2, NCK1, NCKAP1L, NCOR2, NDNF, NDUFA12, NDUFA2, NDUFB10, NDUFB5, NDUFC1, NDUFV1, NDUFV3, NECTIN1, NECTIN3, NEFL, NEK6, NEK9, NELL1, NEU2, NEU4, NEURL1, NEUROG1, NEXMIF, NEXN, NF1, NGRN, NIBAN1, NKX2-8, NKX3-1, NKX6-1, NLE1, NLRP10, NME3, NOD2, NOG, NOP53, NOS3, NOTCH4, NOX4, NPC1, NPFF, NPHP3, NPPB, NPTN, NPY4R, NQO1, NR1D1, NR4A1, NR6A1, NRAP, NRAS, NRP1, NRROS, NSMCE2, NT5C3B, NTN1, NUDT16, NUDT19, NUP62, NXT1, OGFOD2, OGN, OR10A7, OR13F1, OR1M1, OR51F1, OR51L1, OR52A1, OR52B2, OR5L2, OR8B12, ORMDL3, OSBPL2, OSR1, OTUD3, OTUD7B, OXTR, P2RX3, P2RX4, PACSIN1, PAFAH1B1, PAK2, PALS1, PAM, PAQR3, PAQR7, PARD6A, PARN, PAX6, PAXIP1, PCBP2, PCDH15, PCDH18, PCDHB5, PCGF2, PCK1, PCOLCE, PCSK2, PCSK6, PCSK9, PDE5A, PDE6B, PDE8B, PDGFA, PDGFC, PDK2, PDK4, PDP2, PDPK1, PDS5A, PDXP, PEX19, PFKFB2, PGK2, PGP, PHB2, PHGDH, PHOSPHO1, PI16, PI4K2A, PIF1, PIGS, PIK3AP1, PIK3CA, PIK3CD, PIK3IP1, PIK3R1, PIK3R2, PIK3R6, PINK1, PIP4K2A, PIP5K1C, PKD1L1, PKD2L1, PKLR, PKP2, PLA2G1B, PLA2G3, PLA2G4A, PLA2G5, PLA2R1, PLAC8, PLAG1, PLBD1, PLCB1, PLCG2, PLCH2, PLEKHM2, PLPPR1, PLRG1, PLSCR1, PLSCR3, PMEPA1, PMF1, PML, PNP, POC1A, PODXL, POGLUT1, POLE, POLR1C, POLR2G, POLR3A, POLR3K, POU4F1, POU4F2, POU4F3, PPARA, PPP1R10, PPP1R13B, PPP1R15A, PPP1R9B, PPP2CA, PPP2R2A, PPP2R3C, PPP2R5D, PPP3CB, PPP3R2, PPT1, PPT2, PRAG1, PRCP, PRDM1, PRDM2, PRDM5, PRDM7, PRDM9, PRDX1, PRELID1, PREX2, PRICKLE1, PRKAA1, PRKAA2, PRKCA, PRKCD, PRKCE, PRKCG, PRKCZ, PRKN, PRL, PRMT1, PRMT8, PRODH, PRSS1, PRTN3, PSAT1, PSD3, PSG4, PSMA7, PSMB10, PSMB11, PSMB4, PSMC1, PSMC2, PSMC4, PSMC6, PSMD12, PSME2, PSMF1, PTAFR, PTCH1, PTEN, PTGIR, PTGS2, PTK2B, PTPN22, PTPN6, PTPRC, PTPRF, PTPRN2, PTPRQ, PTPRS, PUM2, PVR, PXDN, PXDNL, PYCARD, PZP, RAB11FIP2, RAB21, RAB26, RAB3GAP1, RAB4A, RAB5C, RAB7A, RAB7B, RAC1, RAD52, RAF1, RALA, RANGRF, RAP1B, RAP1GAP, RAP2A, RARA, RASA1, RASGRF1, RB1CC1, RBM14, RBM24, RBPJ, RC3H1, REG1A, REN, REST, RETN, RFC3, RGS1, RGS2, RGS20, RGS4, RGS9BP, RHBDD1, RHBDL2, RHOB, RIPK1, RIPK2, RLN3, RNASEH2B, RNF139, RNF14, RNF34, ROBO1, ROBO2, ROCK2, ROPN1B, RPA2, RPL13A, RPL15, RPL18A, RPL35, RPL36A, RPL9, RPRD2, RPS15, RPS18, RPS23, RPS28, RPS3, RPS9, RRM1, RRN3, RTF2, RUBCNL, RUFY3, RUNX2, RXRA, RXRG, S1PR2, SAFB, SAMD8, SAMSN1, SAR1A, SAXO1, SCAI, SCD, SCGB1A1, SCLY, SCN3B, SCN8A, SCRIB, SDF2L1, SDHB, SEC62, SELENOF, SEMA3G, SEMA5B, SEMA6D, SENP5, SEPTIN1, SERINC3, SERPINB9, SFPQ, SFTPD, SFXN1, SGF29, SH2D1A, SH3RF2, SH3RF3, SHB, SHC3, SHFL, SHISA7, SHISA9, SHOX2, SHQ1, SIGLEC16, SIN3A, SIRPA, SIRT1, SIRT7, SIX4, SLAIN2, SLC11A2, SLC12A2, SLC12A4, SLC15A4, SLC16A10, SLC17A6, SLC1A2, SLC24A4, SLC25A18, SLC25A2, SLC25A39, SLC26A2, SLC26A4, SLC28A2, SLC29A2, SLC2A5, SLC30A8, SLC35D3, SLC35H1, SLC37A3, SLC37A4, SLC38A1, SLC39A12, SLC39A4, SLC39A7, SLC39A8, SLC4A1, SLC4A10, SLC6A12, SLC6A16, SLC6A19, SLC6A2, SLC6A3, SLC6A6, SLC7A6, SLC8A3, SLCO1C1, SLCO2A1, SLF2, SLFN12, SLIT3, SLITRK3, SLX4, SMARCB1, SMARCC1, SMARCD2, SMC6, SMCHD1, SMPD3, SNW1, SNX1, SNX10, SNX18, SNX3, SNX31, SOBP, SOCS1, SOD1, SOSTDC1, SOX10, SOX17, SOX2, SOX4, SOX9, SP1, SPARC, SPDYA, SPEF1, SPNS2, SPP2, SPPL2C, SPRR2F, SPTSSB, SRD5A1, SREBF1, SRF, SRY, SSTR5, SSX2IP, ST6GALNAC5, STAC, STAM, STARD13, STAT6, STEAP4, STK38, STMN1, STOML2, STRADB, STRC, STX16, STX1B, STX7, STXBP1, SUCNR1, SUFU, SULT1B1, SULT2B1, SUMO2, SVIL, SYK, SYPL2, TACR1, TACR3, TAF1, TAF5L, TAOK2, TAOK3, TAS2R16, TAS2R4, TBC1D25, TBC1D7, TBC1D9B, TBCB, TBK1, TBPL2, TBX18, TBXA2R, TDG, TENT5B, TERF2, TF, TFAP2B, TFAP2D, TGFB1, TGFBR2, TH, THADA, THBS1, THOC7, THSD7A, TIMP1, TLR1, TLR6, TLR8, TMBIM1, TMC1, TMED2, TMEM115, TMEM130, TMEM170A, TMEM38A, TMEM53, TMOD1, TMOD2, TMPRSS6, TNF, TNFAIP3, TNFAIP6, TNFRSF1A, TNFRSF21, TNFSF4, TNKS, TOGARAM2, TOMM20, TOP2A, TOP3A, TP63, TPM1, TPPP2, TPX2, TRA2A, TRAF1, TRAP1, TRIM25, TRIM34, TRIM37, TRIM50, TRIM60, TRIM62, TRMT1, TRMT10B, TRPC5, TRPV6, TSC2, TSHR, TSKU, TSLP, TTLL11, TUBA3C, TUBB1, TUBB2B, TUBB8, TULP1, TWIST1, TWIST2, TXN, TYRO3, TYW1, UBB, UBC, UBE2D2, UBE2E1, UBE2L5, UBE2N, UBE2S, UBR3, UCHL5, UCP2, UIMC1, UQCC3, UROC1, USH1G, USP18, USP26, USP49, USP8, UXS1, VDAC1, VEGFA, VEGFC, VIP, VPS11, VPS35, VPS4A, VPS53, WARS1, WASL, WDFY2, WDR45B, WDR5, WDR5B, WDTC1, WFDC3, WIPI1, WNK1, WNK2, WNT10B, WNT11, WNT2B, WNT3A, WTAP, WWP1, XBP1, XCL1, XPNPEP1, XRCC2, XRCC6, XRN2, YBX3, YIPF5, YWHAZ, YY1, ZAN, ZBTB20, ZBTB34, ZBTB46, ZBTB7A, ZC3H12A, ZEB1, ZFP36L1, ZFYVE27, ZIC1, ZNF207, ZNF236, ZNF385A, ZNF451, ZNF503, ZNF782, ZNF830, ZW10, ZYG11B

Column: mmc5.xlsx-h_all_v2022_1_Hs_symbols-Unnamed_137
Genes (1386): AANAT, AATF, ABCA13, ABCB1, ABCC5, ACADM, ACAN, ACE, ACE2, ACVR2B, ADA2, ADAM17, ADAM19, ADAMTS3, ADCY6, ADCY7, ADCY8, ADCYAP1, ADD2, ADRA1B, ADRA2B, ADRA2C, ADRB2, ADSL, AGAP3, AGXT, AHI1, AK8, AKAP14, AKR1B1, AKR1C1, AKT1, AKT2, ALDH1A2, ALG9, ALOX15, ALPK2, ALS2, AMELX, AMOT, ANAPC16, ANAPC2, ANGPTL3, ANKRD23, ANKRD26, ANKRD53, ANO3, ANXA1, ANXA2, ANXA6, AP1G1, AP1S1, AP3D1, AP5S1, APC, APLN, APLP1, APOA1, APOB, APOD, APP, AQP2, AQP7, ARAP3, ARF4, ARF5, ARF6, ARFGAP3, ARG1, ARHGAP26, ARHGAP4, ARHGEF12, ARHGEF33, ARID2, ARID5B, ARMC12, ARRB2, ART4, ASAP1, ASB10, ASCL1, ASH2L, ASIC2, ASNS, ASPM, ATAD1, ATF1, ATF2, ATF4, ATF7IP, ATG5, ATL1, ATM, ATN1, ATP13A1, ATP13A2, ATP1A2, ATP2A2, ATP2B3, ATP5F1E, ATP5MF, ATP6V1C2, ATP6V1D, ATP7B, ATP9B, AVP, AVPR1A, AVPR1B, AZIN2, AZU1, B2M, B3GALT1, BAG6, BANK1, BAX, BCCIP, BCL2L11, BCL3, BCL6, BHLHA15, BICD2, BIRC2, BIRC3, BIRC5, BIRC6, BMAL1, BMP1, BMP4, BMP7, BMPR2, BMX, BOK, BRAF, BRCC3, BRIP1, BRMS1L, BRPF3, BRSK1, C1RL, C8G, CACNA1G, CACNA1I, CACNA1S, CACNA2D4, CACNG8, CALHM4, CALM3, CAMK2N1, CAMSAP1, CAMSAP3, CANT1, CAPN7, CAPRIN1, CAPZB, CARD18, CARD9, CARMIL1, CASP8, CATSPER2, CATSPER3, CAV1, CBLN1, CBS, CCBE1, CCDC170, CCDC187, CCDC3, CCDC57, CCL11, CCL28, CCL8, CCN1, CCR2, CCR6, CCR7, CD177, CD300LF, CD34, CD38, CD3G, CD40, CD47, CD55, CDC25C, CDC26, CDC42, CDC42EP5, CDC6, CDCA8, CDH24, CDHR2, CDK1, CDK18, CDK5RAP2, CDKN1A, CEBPA, CEBPB, CELSR1, CENATAC, CEP290, CEP295, CEP70, CFAP210, CFAP251, CHADL, CHD3, CHD4, CHD5, CHEK1, CHGA, CHI3L1, CHMP1B, CHMP2A, CHMP7, CHP1, CHRNA3, CHRNA6, CHRNA7, CHUK, CLASP1, CLCN6, CLDN1, CLDN19, CLEC20A, CLEC4G, CLIC4, CLIP3, CLTA, CLTC, CLU, CNOT1, CNOT6, COBL, COG2, COG3, COL24A1, COL3A1, COL4A3, COL4A6, COL6A6, COLQ, COMMD1, COQ3, COX11, COX6B2, CPAP, CPB2, CRBN, CREB3L2, CREBBP, CREBL2, CRIP2, CRK, CRLF1, CRMP1, CRYBA1, CRYGA, CSH1, CSH2, CSK, CSNK1G2, CST9, CSTA, CSTF2T, CT45A9, CTC1, CTLA4, CTNNA2, CTNNA3, CTNNB1, CTSH, CTSL, CTSW, CUL3, CWC22, CX3CL1, CXADR, CXCL12, CXCL8, CXCR1, CXCR4, CYB5D2, CYBA, CYBB, CYP11A1, CYP1A1, CYP26A1, CYP27B1, CYP4F11, DAB2, DAB2IP, DAGLB, DAPK2, DAPK3, DARS1, DAXX, DAZ2, DCHS1, DCLK2, DCN, DDIT3, DDX1, DDX3X, DDX6, DEF8, DEFB118, DGAT2, DHFR, DHX9, DIDO1, DIMT1, DIS3, DIS3L, DIS3L2, DIXDC1, DKK1, DLG1, DLX5, DMBT1, DMD, DNAAF19, DNAH1, DNAH6, DNAI3, DNAJA1, DNAJC1, DNAJC17, DNM1L, DOCK2, DOCK7, DPEP1, DPM1, DPY19L3, DRD1, DRD2, DRD3, DSP, DST, DTL, DUOX2, DUSP22, DUSP4, DVL2, DVL3, DYNC1I1, DYNC2H1, DYRK4, ECE2, EDAR, EDN3, EEF1D, EFEMP2, EFHC2, EFNA5, EFNB2, EGFR, EGLN3, EHD3, EIF2AK3, EIF3C, ELAVL1, ELAVL4, ELF3, ELOVL3, ELP5, EMG1, ENAH, ENDOG, ENDOV, ENPP1, ENY2, EPGN, EPHA10, EPHA4, EPHA5, EPHA7, EPHB1, EPHB2, EPHB6, EPHX2, EPPIN, ERBB2, ERBIN, ERC2, ERCC2, ERCC6L, ERN1, ERO1A, ESAM, EVI5, EXT2, EYA3, FA2H, FABP12, FADD, FAM3A, FAM8A1, FANCC, FARS2, FASTKD3, FAT3, FBF1, FBH1, FBP1, FBXO22, FBXO31, FBXO32, FBXW2, FBXW7, FEN1, FGA, FGB, FGD2, FGD4, FGF1, FGF10, FGF16, FGF18, FGF21, FGF8, FGF9, FGG, FGR, FHOD3, FKBP8, FKBPL, FLNA, FLOT2, FLT1, FMR1, FOSL1, FOXB1, FOXF1, FOXJ1, FOXO3, FOXP3, FRZB, FSHB, FTH1, FUS, FUZ, FXN, FXYD1, FYN, FZD2, FZD4, FZD9, GABRG3, GABRR2, GADD45A, GAL3ST2, GARIN5A, GAS2, GATA3, GATA4, GBA1, GBP7, GC, GCLM, GCNT3, GDF10, GDF3, GDF7, GFRA4, GIT1, GLI2, GLMN, GLP1R, GLUD1, GLYATL1, GMFB, GMIP, GML, GNAT1, GNB2, GNG4, GNL1, GNPDA2, GOLGA2, GOPC, GOT2, GP2, GPBAR1, GPC3, GPI, GPR119, GPR183, GPR31, GPR33, GPR37, GPRASP3, GPS1, GPSM2, GPT2, GRB2, GRB7, GRIK3, GRIN2C, GRIP2, GRM6, GRP, GSDME, GSK3B, GSTT2, GTF2E2, GTPBP6, GZMM, H2AC16, H2AC17, H2AC20, H2AC8, H2BC10, H2BC17, H2BC26, H2BC3, H3C10, H3C3, H3C7, H4C3, H4C6, H4C8, HCAR2, HDAC5, HDDC3, HELLS, HELZ2, HES2, HGF, HHLA2, HIVEP1, HLA-A, HLA-DPA1, HLA-DQA2, HLA-DRB1, HLA-DRB3, HLX, HMGN2, HMOX1, HMX2, HNRNPD, HOXC13, HP, HRAS, HSD17B2, HSD17B4, HSF1, HSP90AB1, HSPA1A, HSPA5, HSPA8, HSPA9, HTR1A, HTR2A, HTR3C, HYAL2, IAPP, ICAM1, ICAM3, IFI16, IFI27, IFNA6, IFNG, IFNL1, IFT122, IFT20, IFT38, IGF1, IGF2R, IGLL1, IKBKB, IL10, IL11, IL12A, IL13, IL17F, IL1RAP, IL2, IL4I1, IL7R, ILDR2, ILK, IMPA2, ING3, INHBA, INO80C, INPP4A, INPP5B, INPP5K, INPPL1, INS, INSIG1, INSL3, INTU, IRAK4, IRF7, IRX3, ISG15, ISG20, ISL1, ITGA10, ITGA7, ITGAX, ITGB1, ITGB6, ITGB8, ITIH5, ITM2C, ITPKA, ITPR1, ITPR2, ITPR3, JARID2, JPH2, KCNA5, KCNAB2, KCNB1, KCNC2, KCNE5, KCNH6, KCNH8, KCNIP3, KCNK2, KCNK5, KCNQ5, KCTD17, KDELR1, KDM1A, KIF19, KIF20B, KIFC1, KIT, KL, KLB, KLF10, KLF6, KLHDC3, KLHDC8A, KLRC2, KRT19, KRT83, KRTAP4-3, KRTAP5-3, L1CAM, LAMB3, LAMTOR3, LAP3, LAPTM5, LARGE1, LAT2, LATS1, LAX1, LCE2A, LDHAL6B, LDLRAP1, LEO1, LEP, LGALS2, LGALS3, LGMN, LGSN, LHPP, LHX8, LHX9, LIMK2, LIN28A, LMAN2L, LOC102723407, LOXHD1, LOXL2, LPIN1, LPL, LRRC8B, LRRC8E, LTF, LY6E, LYN, LYPLA2, MAD2L1BP, MAGEF1, MAJIN, MAK, MAML3, MAN2B1, MAP1B, MAP1LC3C, MAP2K1, MAP2K5, MAP3K12, MAP3K5, MAP3K7, MAPK14, MAPK3, MAPK8IP1, MAPRE1, MAPT, MARK2, MAX, MBL2, MCRS1, MCU, MDK, MEAF6, MED12, MED8, MEF2A, MEIOSIN, MEP1A, MEX3C, MFAP4, MGST1, MGST3, MICU2, MILR1, MIS12, MKKS, MLH3, MMP12, MMP9, MNAT1, MOB3C, MORF4L2, MRM2, MRPL54, MRPL55, MSH2, MSMO1, MSN, MSTN, MT1B, MT3, MTCH2, MTIF2, MTM1, MTMR10, MTOR, MUC12, MVB12B, MVK, MXD1, MYD88, MYEF2, MYH15, MYL9, MYO1A, MYO5C, MYOG, MYOZ3, NANOS2, NAPEPLD, NCK1, NCOA4, NCOA7, NCSTN, NDRG2, NDUFA3, NDUFB2, NDUFB6, NDUFC1, NDUFC2, NDUFS4, NECTIN1, NECTIN3, NEK9, NELL2, NF1, NF2, NFASC, NFKBIB, NHEJ1, NINL, NKD2, NKIRAS2, NKX2-2, NKX2-3, NKX2-5, NKX2-6, NKX6-1, NLGN4Y, NLRC4, NLRP1, NLRP11, NLRP3, NLRP6, NME2, NME4, NMI, NNAT, NOC2L, NOD2, NOG, NOL11, NOP56, NOS1AP, NOS3, NOSTRIN, NOTCH1, NOX4, NOX5, NPHP4, NPM1, NPPA, NPR1, NPTN, NR0B1, NR0B2, NR1H4, NRG1, NRP1, NRTN, NRXN1, NSD2, NSF, NSUN5, NTMT1, NTN1, NTNG1, NTRK1, NUDT12, NUP214, NUP42, NUP85, NUS1, NUSAP1, ODAD3, ODF1, OGFOD2, OLFM3, OMA1, OPA1, OPN1MW2, OPRK1, OR1I1, OR1L8, OR2A4, OR4C3, OR4S2, OR51G2, OR5K1, OR8G5, ORC2, ORMDL1, OS9, OSGIN2, OSMR, OSTC, OSTM1, OXCT1, P2RX1, P2RX4, P2RY8, P3H1, PA2G4, PABPN1, PAFAH1B1, PAK1, PAK3, PAK6, PALM, PAN3, PARK7, PARM1, PARP1, PARVA, PCK1, PCK2, PCNA, PCNT, PDCD10, PDCD11, PDCD4, PDE1B, PDE5A, PDGFD, PDHA1, PDILT, PDK3, PDK4, PEF1, PELI3, PEX11B, PEX7, PFKL, PGLYRP4, PGM1, PHAX, PHOX2B, PI4KA, PIGW, PIK3AP1, PIK3CB, PIK3CD, PIK3CG, PIK3R2, PIK3R3, PIM1, PITPNA, PITPNC1, PITX2, PKD1, PKIG, PLA2G12A, PLA2G15, PLA2G1B, PLA2G2E, PLAT, PLAUR, PLCG1, PLEKHG4, PLEKHG5, PLPPR1, PLSCR1, PLVAP, PLXNA1, PLXNA3, PMS2, PNPLA8, POC1A, PODN, POGLUT3, POLE2, POLH, POLR3D, POP5, PPARA, PPARD, PPARG, PPIA, PPP1CC, PPP1R3F, PPP1R8, PPP2CB, PPP2R1B, PPP2R3A, PPP3CA, PPP3R1, PPP5C, PRCP, PRDM4, PRG2, PRIM1, PRKAA1, PRKACA, PRKCB, PRKCG, PRKCZ, PRKD1, PRKDC, PRKN, PRNP, PROC, PROK2, PROX1, PRSS33, PRTG, PSEN1, PSG5, PSMB5, PSMB7, PSMB9, PSMC2, PSMC3, PSMC5, PSMD12, PSMD2, PSMD5, PSRC1, PTAFR, PTDSS1, PTGDR, PTGER4, PTGES2, PTGS2, PTH2R, PTK7, PTPN14, PTPN2, PTPN22, PTPN6, PTPRC, PTPRS, PTPRZ1, PUS7, PYCARD, PYDC2, PYGO1, R3HDML, RAB11A, RAB13, RAB5A, RAB7B, RAE1, RAG2, RAP1A, RAP1GAP2, RAP2A, RAPGEF2, RARS2, RASGRF2, RASGRP2, RB1, RB1CC1, RBM24, RBM3, RBPMS2, RBX1, RDX, REG1B, REG3G, RELN, REM1, REST, RET, RFC4, RGPD8, RGR, RGS16, RGS17, RGS2, RGS4, RHOA, RHOJ, RIOK3, RIOX1, RIPK2, RIPK4, RLN2, RNF112, RNF114, RNF126, RNF13, RNF168, RNF187, RNF32, ROBO2, ROBO4, ROCK1, ROCK2, RPL14, RPL26, RPLP0, RPP14, RPS19, RPS20, RPS27A, RPS29, RPS6, RRP8, RRS1, RSAD2, RSPH6A, RTEL1, RTN4R, RUFY3, RUVBL1, RXFP2, RYK, S100A1, S100A8, S1PR1, SAFB, SAFB2, SAMD4A, SASH1, SAXO1, SCEL, SCFD2, SCHIP1, SCLT1, SCN9A, SCNN1A, SCRIB, SDC4, SDHC, SEC13, SEC22B, SEC23A, SELENOS, SELENOT, SEMA3B, SEMG1, SEPTIN4, SERP1, SERPIND1, SERPINF1, SERPINF2, SESN2, SETX, SFN, SFRP1, SGCD, SGMS2, SH2B1, SH2D4A, SH3PXD2A, SHANK1, SHC1, SHISA9, SIGLEC15, SIN3A, SIRT1, SIRT6, SLAMF1, SLAMF8, SLC10A3, SLC10A6, SLC12A3, SLC13A3, SLC17A7, SLC1A1, SLC1A6, SLC25A11, SLC25A2, SLC25A26, SLC25A33, SLC25A4, SLC25A5, SLC26A4, SLC28A1, SLC30A10, SLC31A1, SLC32A1, SLC37A4, SLC38A2, SLC39A1, SLC3A2, SLC44A2, SLC4A2, SLC4A5, SLC6A13, SLC6A3, SLC6A7, SLC6A9, SLC7A3, SLC7A5, SLC8A1, SLC9A1, SLC9A9, SLC9B1, SLCO1A2, SLIT1, SLX1A, SLX4, SMAD1, SMARCD3, SMC3, SMCR8, SMG1, SMO, SMTNL1, SMYD2, SNAI2, SNAP25, SNAPIN, SNCA, SNF8, SNRNP70, SNRPB, SNRPD2, SNX2, SOCS5, SOD2, SOS1, SOST, SOX4, SOX9, SP1, SP3, SPATA13, SPC25, SPHK1, SPOCK1, SPP1, SPRR2G, SPTA1, SPTSSA, SQSTM1, SRC, SRD5A2, SRF, SRGN, SSH2, SSTR3, SSTR5, ST8SIA3, STAP1, STAT3, STAT5B, STATH, STC1, STK3, STK39, STK40, STN1, STX11, STX19, STX1A, STX8, STXBP4, SULT1C4, SULT2A1, SUPT6H, SYK, SYN1, SYT11, SYT13, TAB1, TACC1, TADA2A, TAF7, TAF9, TAMALIN, TAS2R39, TAS2R5, TASOR, TBC1D2, TBC1D22A, TBCC, TBK1, TBPL1, TBX21, TBXA2R, TBXAS1, TCP11, TEFM, TEK, TERB1, TESK1, TEX15, TEX19, TF, TFRC, TGFB1, TGFB1I1, TGFB2, TGFBR3, TH, THAP11, THBS1, THBS4, THEMIS2, THNSL2, THRAP3, TICAM2, TIMM8A, TLE3, TLR2, TLR9, TM7SF2, TMBIM6, TMC1, TMC2, TMCC1, TMEM132E, TMEM17, TMEM64, TMEM67, TMSB15A, TMSB4X, TNC, TNFRSF10B, TNFRSF1A, TNFSF11, TNFSF13B, TNFSF18, TNIP2, TOB1, TOMM5, TOP2B, TP53, TP53INP1, TP63, TP73, TPCN2, TPD52L1, TPGS1, TPH2, TRAF2, TRAF4, TRAF7, TRAPPC1, TREM2, TRIM27, TRIM32, TRIM35, TRIM46, TRIM71, TRIM72, TRIM73, TRPM2, TRPM4, TRPV1, TRPV4, TRUB2, TSPAN14, TSPAN33, TSPYL5, TSSK4, TTC5, TUBA1B, TUBA3C, TUBA4B, TUBB4A, TUBB4B, TUBGCP5, TULP3, TUT7, TWF1, TXNRD1, TYK2, TYR, UBA3, UBA52, UBB, UBTF, UBXN1, UBXN2A, UCN, UCP3, UGGT1, UMODL1, UQCRH, USP12, USP5, USP7, VAMP2, VAMP8, VASN, VASP, VCP, VCPIP1, VCPKMT, VEGFA, VEPH1, VIL1, VILL, VKORC1, VPS13B, VPS37A, VPS37B, VPS41, VWC2, WAS, WASF1, WDPCP, WDR20, WDR77, WIZ, WNK1, WNT1, WNT10B, WNT16, WNT3A, WNT9B, WWC1, XCR1, XPO1, XRCC1, XRCC4, YBEY, YEATS2, YES1, YIPF3, YIPF5, YTHDF2, YTHDF3, YWHAE, YWHAZ, ZBP1, ZBTB1, ZC3H12C, ZDHHC21, ZFHX3, ZFP36L2, ZFPM1, ZFPM2, ZHX1, ZIC3, ZNF268, ZNF280B, ZNF281, ZNF343, ZNF354B, ZNF827, ZP2, ZP4, ZYX
